Paper: PMC5209944
Source: Rummagene, which extracts columns of genes from supplementary tables. Genes are given as human symbols even where the study used another organism, and not in the table's order.

Column: 12864_2016_3384_MOESM2_ESM.xlsx-Supplementary_Data_File_1_csv-M1
Genes (631): SLC28A2 MAPK12 HSPA4L RPL23 LRIF1 PRRG1 ZNF257 ZNF764 SVBP ADAM21 NOL3 IL12RB1 FAM47E CMC4 NYNRIN COXFA4L3 PLEC COL15A1 CEP15 PTK6 PPM1F PNKP KCNQ5 CMYA5 NFATC4 ARAP3 CRYBA1 PLEKHA1 RPS6KA2 STEAP4 TTYH3 GTF2A2 COX7B NHERF2 PLCH1 RPL26L1 IVD TBX2 ZCCHC24 POM121C TMEM200B LTBP4 FASN MED31 DCX IGSF5 CLC ADCY4 TNRC18 CAMK4 RASGRP2 SLC52A2 CFAP58 CCDC85C FLYWCH1 LTK CKS2 COL6A2 COL18A1 RASIP1 ACVRL1 SLC2A6 KBTBD8 WASHC3 CROCC TMEM126B FHOD1 CCDC73 UAP1L1 RASAL3 LRFN3 TESC C1orf162 TRPV2 TMEM126A BBIP1 HES4 TPCN2 LAMA2 KCNK6 LSM3 CCDC142 RPL39 ORAI2 FBXL15 ALG11 ATP6V1E2 CAMTA2 EXOC3L1 EMILIN1 CAPN15 MTMR7 FGF7 BTBD8 PLEKHG4 ELP4 MRTFA PIP5K1C PPP1R14A MEIS3 KIF18B ADGRB1 RPS27 KIAA1614 LIX1 CIC CDHR3 PTRH1 APOBEC3F TIE1 TP53INP2 CDIP1 NECTIN3 PLAG1 MED16 KIF18A TMEM182 RASSF8 ZNF595 ZNF879 NEBL MEGF8 LASP1NB LY96 COL5A3 ARL10 PDE10A LRRC70 HYDIN DCLK2 MIDN TSHR HIF3A COL27A1 INSL4 SHROOM1 COL6A3 RCN3 RBM7 EBAG9 NT5DC2 SLC35G1 VSTM4 HYLS1 MAP3K11 C18orf54 GTF2H2C TSPOAP1 GRHL1 PATE4 MYADM FAM227B ADAMTS7 NXPE4 LRP1 TPM2 MCRIP1 PCGF2 EHD2 THBS4 IL17RD ELL3 SLC31A2 PALD1 DNAJC22 LMF2 ATP2A3 GPR141 TECPR1 PCSK1 GRIK1 SUMO4 NOTCH4 RAMP2 COL3A1 PTP4A3 SYNM VIM PGLS COL4A2 SPTB PIN4 TBC1D24 WASF2 FBXL18 EMB SHF HSF5 TIFA RTL5 CD58 APOE PHYHIPL ACER3 SULT1A1 SPATA9 SCRIB IKZF2 ABCA10 MCEE BCAM TNK2 HIP1R CD81 TMEM219 RAB42 ROBO4 RLIG1 COL1A2 CACFD1 RIDA CELSR3 H2AC20 RFESD INF2 OMA1 ATP5F1D INKA2 PLXDC1 PKD1 HLX CDC25B NLGN1 CCDC126 SPTLC3 BCDIN3D MAP1LC3A KIF26B RGS11 ZNF747 CCNE2 CD274 KRT10 PLEKHG2 MRGPRX3 PALM2AKAP2 LAMC3 DCAF4L1 ARHGEF17 LRRC39 ZBTB25 ATP5PF ADAMTS10 MFGE8 ARHGAP4 ADCK5 HACD2 MICALL2 GPR158 FAM169A ZNF525 SELENOM RHOBTB1 GLCCI1 ZNF469 ZNF718 PSG2 MYH9 GAS6 ITGA9 PLAC9 RNF157 EML5 PIGA CD276 MAPK11 PCNX3 KRT15 PEAK3 VWDE MYBL1 NPHP4 RIMS3 DLX5 EPHB4 RPS15A TYMP CUEDC1 NAT2 ZNF358 TRPM4 SPON2 NRG4 BET1L UXT GPR34 SNX10 ATP5MF TAF4B LTBP2 SCAND1 PRR12 NUSAP1 BORA MYL9 FARP1 ZNF610 COL1A1 CD34 RIPOR1 CCDC92 P3H4 PHYHD1 PRXL2B ZNF613 AGRN ZNF765 ZNF91 ARRDC3 BLID SAMD14 CLEC12A SEMA3G NSMF AXIN2 SCARF1 CYB561D1 OSER1 NSA2 CENPQ HFE PKN1 IGF2BP1 NFYB ADAM32 RAB27B ABR SEC61G P3H3 FBXL8 SLC35F4 MZT2A ARHGEF25 TMEM132A TSPAN14 ZNF816 ARHGDIA PXN NOTCH3 ZNF567 CD200 AXL PDGFB PFN2 H3C6 PGGHG P2RY12 LOC728392 ANAPC10 TFPI EPCIP ZNF83 GPR18 H2BC18 OR8B2 BLNK HIGD1B PRICKLE4 H2BC5 PABPC1 MLXIP LRP3 NOPCHAP1 TBC1D16 DBN1 NUP35 RSRC1 PHACTR4 PRND GIPC3 HLA-B FAM120AOS CD248 COMMD10 KYNU NAA11 PCDHGC3 ELAPOR1 KIF6 SMTN ZNF845 CCL5 ANTKMT BDNF GPR171 JAG2 JUN REX1BD LSM6 GPR87 PALM CARNS1 SLC26A3 DYNLT3 DUXA FPGT IGFBP4 H2BC17 NXN PDGFRB NPAT DOCK6 ARAP2 LZTS1 PEAR1 CCDC181 DGKQ SEMA3E SNAPC5 PLCG1 METTL21C SMTNL2 TAS2R4 BRD3OS LRFN4 TBXA2R TLR5 GPR22 SLC9A5 FCGRT APOBEC3A PPP1R1C CCHCR1 NDUFAF2 MAP4K1 MDK TLR3 CCDC85B HLA-A ACSBG2 DCHS1 ARL5A DMPK FAM20C ZNF404 NID2 GPR160 ZNF808 LASP1 ZNF415 DYNLL1 TAS2R3 ZNF112 SRF IFFO1 NXT2 CLEC11A UBE2T VASH1 RAB38 TSR3 P2RY14 FUT1 PLEKHH3 LHFPL6 LACTB2 THRA COL6A1 H6PD TRIM16 KCNK3 SHC2 TMEM204 EPB41L4B COX7C CABP4 CRX ATN1 RASL12 DLK1 CTNNBIP1 DMTN PCYT1B PRRC2A NPR1 CFTR THAP2 HIP1 HDAC7 CHST2 CCDC62 ZNF614 C18orf21 RPS27L GSKIP ZDHHC2 IGFBP2 ZNF441 KIF7 PAK4 MANEA MANEAL OPLAH ECE1 EGFL7 SMIM17 ITPKB ZNF419 HSPE1 TMEM154 SIPA1 ADGRL1 ZSCAN4 HCFC1 ITIH2 REC8 ZNF688 ZNF865 MCAM CCDC106 MYO15B RAI1 GH1 APOB ZNF233 OR8D1 CD4 KIAA1671 PDE6A COL4A1 CDIN1 GPR17 PCBD1 RBP2 KANK3 CNTNAP1 SCML2 TAF1B RAB11FIP3 MTCL2 CCDC169 CCSAP SPARC ESR2 DMWD TXNL1 JAK3 PHLDB1 TANK ZNF496 TRIM8 RBIS VSIG1 OR8B3 GLCE TMEM160 RARRES2 KGD4 TSC22D4 PABPN1 MAP3K10 SLC10A6 KIRREL1 MARK4 TONSL GCNT4 APLNR VN1R1 CHST6 ZNF658 PFDN4 CAVIN1 LIMD2 KCNIP3 NLRP1 PLBD1 KDR ARHGEF40 ARHGEF1 PXDN COL5A2 COL13A1 PRRT3 PARP10 ITGB3BP CAVIN3 INTS1 ZC3H12D ACTR3C ANP32B PSG5 ZNF761 ZNF880 CCDC7 ELN CCDC102A ZNF571 TOR4A HELZ2 ZDHHC8 BRAT1 SCARF2 SLC25A23 COL5A1 ID3 FBLN2 CHST3 MSH4 GIN1 SPN NPDC1 SOD3 P2RY13 ADAMTS4 TNFRSF4 ARHGEF15 GREB1 TGFB1I1 PRIM1 ZDHHC13 CSPG4 NES LYSET HOXC4 ETS1 EXD3 RAB39A LRRC45 APOO NECTIN2 FBLIM1 AKAP19 FAM133B ZNF732 MEGF6 MYBBP1A IRAG1 COX4I2 ATP23 EME2 LSMEM1

Column: 12864_2016_3384_MOESM2_ESM.xlsx-Supplementary_Data_File_1_csv-M2
Genes (163): CD99 TUBD1 RND2 RNF222 CRX CFAP251 AGMAT NUP35 ELMOD1 HOGA1 GOLGA6L1 SLC14A2 SLCO1A2 KRT10 ZNF428 MANEAL RAB38 GREB1 KIF7 PIGR ZNF816 H1-3 GUCA1B SLC28A2 SLC5A5 ZBTB25 OR8B3 RBM7 ANAPC10 NPAT FRK PLBD1 SLC36A2 CDHR3 PCBD1 FPGT KCNN3 TFPI WASHC3 SLC16A6 PEAK3 RPS10 SHOX IKZF3 CACNG8 PSPH TUBB3 GOLGA6L6 NUGGC NANOG HYDIN SKA1 EMB TLR10 PLCH1 NAA11 POU2AF1 ERGIC1 ZNF688 VN1R1 GTF2H2C IFI27L2 ZNF836 H4C2 HACD2 CCDC142 ZMAT1 UXT KIF18B EBAG9 PCLAF VSIG1 DMC1 SIAE GLCCI1 IAPP ROMO1 EPOP IL17RD AXIN2 TMEM182 TXNL1 SNAPC5 PCDHB9 ELAPOR1 POU5F1 PLGLB2 PRELID2 EPGN CCBE1 GPR141 C1orf162 LY75 PGAM4 ZC3H12D CYB561D1 SPIB ZNF419 PDE6A MYRIP IFNLR1 ATCAY TEX101 ANP32B ARAP2 DONSON EPCIP PHYHD1 C18orf21 NEBL CD33 CMBL NPAP1 PHETA2 PRR11 ACBD7 EPB41L4B SLC18A2 PHACTR4 VEPH1 EPHA10 ALG11 ZNF415 COL4A5 PRICKLE4 OPRK1 ZNF880 RBP2 CD200 STAC2 BDH1 H1-5 RAB42 SPN SEMA3E ATP5MF BCL2L15 PABPN1 LRRN4CL WNT7B ADORA2B HSD17B13 CCL5 DSG3 APOBEC3A RSRC1 CD96 SLC35F1 CXADR EXD1 PRND FAM227A SMIM17 HSD3B2 NDUFS6 BCDIN3D ABCB5 CCDC73 MACROH2A2 COMMD10 ZNF233 SLC7A14 GH1

Column: 12864_2016_3384_MOESM2_ESM.xlsx-Supplementary_Data_File_1_csv-M3
Genes (756): NPHP4 PRRC2A GRIK1 CCDC62 EGFL7 RPL26L1 NBEAL2 LTK SLC12A7 OPLAH AVPR2 SYNGAP1 ARHGEF15 ADAMTS12 MZT1 HPSE2 ZDHHC13 H6PD NID1 PCDHGC3 CLCA2 AOC3 ZSWIM2 KCNC3 ARHGAP4 PLAG1 PFDN4 NRROS GPR20 WASF2 AFAP1L2 C18orf54 COL16A1 WNT3A ARAP3 CASKIN2 SPRY4 ZMIZ2 NID2 GPR87 SEMA5B OSBPL7 SIPA1 PIGA PRIM1 GJA4 PAK4 CDH5 NAT2 PRAM1 DNM1 GPR171 PATE4 SHROOM1 RAMP2 TRPV2 CAPN15 MED31 NFIC NPDC1 CABP4 COL15A1 CXCL16 LRFN3 SLIT3 CAVIN1 ABCA2 TMEM200B DCLK2 NXN NLRP1 CRTC1 HCFC1 NRXN2 RASL12 WBP2NL EFEMP2 ANAPC10 ADARB1 PCNX3 DYNLT3 ACTB OR8B2 ENOX1 SETD1B PLCG1 KCNK17 AGPAT2 SLC9A1 SORBS3 TBXA2R LIMS2 TICAM1 NECTIN2 FHOD1 SH3TC1 RASGRP2 RIPOR1 KANK3 ADAMTS10 CCDC102A ATP13A4 ELN ZNF516 NFAM1 CLIP3 CCNE2 LAMA4 CDHR5 AEBP1 TIE1 AGAP9 DLL4 ETS1 MICALL2 MYL9 HDAC7 ZNF618 RASIP1 AGRN FOSL2 CACNA1H NLRC5 NT5DC2 KANK2 PLVAP TIMP1 ARHGDIA ADAMTS15 RFESD PLEC ARHGEF6 FOXF1 SERPING1 FLNA RGS11 GIN1 CC2D2B SYT11 SOX17 MAP3K11 METTL21C KIF14 CASZ1 PRKD1 ZNF764 NLGN1 GSKIP BCL9L CAMTA2 GLI4 ACE KCNK3 KHDRBS3 TSC22D4 GPR160 ZNF415 OLFML2A LENG8 GJC1 COL1A2 COL27A1 FASN TNFRSF4 PRRT3 PKD1 FBXL18 PCDHGB2 RCN3 FSCN1 PPP1R14A VWF PNPLA7 LSM6 SHANK3 VSTM4 RTL5 UAP1L1 PPM1F RNF157 MEGF8 ZNF423 ARHGAP33 IDUA PLEKHH3 SLC43A1 CREB3L1 ZFPM1 LRRC32 IVD CSPG4 SAMD14 PRRT2 SETBP1 CCDC171 THBS1 SLC9A5 ADAMTS4 NECTIN3 GPR161 OR8D1 EXD3 REC8 RFX1 LILRB2 STAB1 KIAA1671 MOCS1 VIM SOD3 SVBP MYADM CD93 TSHZ1 ADGRL1 ZFP36L1 TRERF1 OBSCN COL4A1 RNF44 MLXIP IRAG1 MSN ATP1B2 GIPC3 COL4A2 NR2F2 CLEC4D RUSC2 ADAM33 ARL10 CCDC126 SLC17A9 LAMA2 EHD2 MAPK8IP3 MAPK12 IGF2 C3orf49 NUSAP1 TESC LAMA5 MAP1S MYBBP1A EXOC3L1 TPM2 ZNF845 VWDE STARD9 ZNF865 CORIN DGKQ SOX7 OSBP2 KIF7 HELZ2 TBX5 TOR4A BBOX1 LRRC3 LMOD1 TNK2 TMEM126A ITPKB PKN1 AXL PARM1 JAG2 CDK18 KNL1 GTF2IRD1 PRAG1 LDB3 NR2F1 LEKR1 GPR162 PDE4A CACNA1C DTX3 SRF DBN1 CD276 RBIS PFKFB3 IGSF10 LIPE NFATC4 MFGE8 CLEC11A IL7 PRR12 ZDHHC8 FAM169A TMEM204 POLR2A IL3RA PLEKHG4 TNS1 STOX1 SEMA6B DCHS1 KCNQ4 ITGB2 MGRN1 COL6A2 PTK6 MIDN PTP4A3 FAM20C CNTNAP2 ANGPTL8 TAS2R40 APOO MICU3 IGFBP5 LRP1 PRMT2IP FOXP4 DIPK2B ADCY5 CHRD GPR4 TTK APOBEC3F CHST2 TPCN2 TMEM201 ARHGAP6 COMMD10 LMTK1 BCL6B LSM3 PACS1 TSNARE1 PABPC1 PCGF2 KIRREL1 MXRA8 COL1A1 IL32 ZNF695 AKAP7 NOVA2 PROB1 ATN1 FBXL7 NXT2 KIF26A SNX10 RASAL3 COXFA4L2 NFYB CD81 PLPPR2 PALM ADGRA2 ADGRB1 OSER1 ADAMTSL5 ESCO2 HAAO SLC22A3 TRIM16 KLF7 VCL PDE10A ENO2 RASA3 SLC2A6 PEAR1 CD37 COL5A1 SSC5D PCDHGA4 IQSEC3 CEP15 SRPX2 PLEKHG2 KIF18A FUT1 NRG4 SELENON MRTFA PXN DYRK1B TECPR1 CORO2B MUC5B GPR173 ADCY4 ZFP41 AFF2 RIMS3 PNMA1 MYH11 LACTB2 SNPH BAIAP3 NHSL2 PODNL1 IKZF2 UBE2T TAS2R39 TTYH2 ESR2 TGFB1I1 INTS1 OSBPL5 LENG9 HSPE1 DNAJC28 PLTP SPTB OPRL1 RTL1 ECE1 COL6A3 MTMR7 SLC44A4 RAB11FIP3 COL18A1 PTH1R TNS2 NR4A1 AUNIP CDK1 DMPK SCML2 ZNF257 TBX2 ABCA3 NRBP2 NOL4L SH3RF3 HEYL BAHCC1 INF2 MED16 HIPK2 SMTNL2 VASH1 COMMD8 CACNB1 JHY KLHL26 NOTCH4 CD248 SHROOM2 LRP3 TANK TTLL10 KDR PALD1 RAB39A RGN C6orf132 COL13A1 ULK1 BRD3OS PHLDA1 PTPN23 JAK3 PCDHGB3 SKI BCAM CCDC85C EGFLAM CELSR3 P2RY12 OLFML2B TRPC6 HMMR CDC42EP2 LASP1 ZNF497 PLXND1 GPR17 RUNX1T1 LRIF1 HOXC6 STK39 KCNK6 HIF3A BRCA2 TRIM46 DLC1 SLC6A16 UNC5B FCGRT EBF1 COL6A1 IL1RAPL2 ZFHX3 PTK7 PER1 HES4 HTR1B PDGFRB ABCA10 LMF2 KCNH2 HLX PHYHIPL CENPU PLAC9 P3H4 CD34 GABBR1 ORAI2 KRT34 TSPAN18 BCAR1 TONSL RBPMS2 SPEG SYNM CD4 DMWD LTBP4 PDLIM7 PCOLCE AGER SKA3 FARP1 DAGLA MYH9 VANGL2 PODXL FGD2 CAPN5 HIP1R LAMB1 LTBP2 CCND2 MIDEAS POM121C PSTK EMILIN2 NACAD PLXDC1 MSRB3 CSF1 TBC1D16 BSN CBFA2T3 ADAMTS19 LRFN4 EBF4 NPR1 P3H3 KCNIP3 PCDHGA3 MTCL2 WAS LZTS1 PLAGL1 FAM47E NSMF SRRM2 CIMAP3 ADAMTS7 SPATA9 CEP128 PLA2G5 AHDC1 LINGO1 SIGLEC1 ATP2A3 LRRC4B TRPM4 ADCY3 TNXB PIEZO1 GRIP2 GPR153 ZNF358 ZMIZ1 TBKBP1 SERPINI1 CD274 ITGA9 TYMP KNDC1 ZNF469 GAS6 SCARF2 DLK1 ZNF732 HIP1 NKD1 EMILIN1 NLGN2 INKA2 PRKAG2 NPR2 RFC3 IGFBP4 CARNS1 CIC CFAP52 KGD4 RARA C5orf63 ADAMTS14 ELF5 ACSM3 NCOR2 DCX RHPN1 MAP3K10 NYNRIN PGGHG ADCK5 SLC41A1 ABR VASN LIX1 TNFRSF1B LOXL2 JUN IGF2BP1 KDM6B LOC728392 ARHGEF25 SALL2 CCDC181 MAP1A PHACTR4 TRAF1 RAB40B ZDHHC2 CYB5R5 THRA ZEB2 LMF1 MORN2 GKAP1 DOCK6 DNA2 CCDC34 TRIM8 ACTG2 TRIM47 SEC14L1 MEGF6 NOTCH1 NFIX ADCY9 DNAJB9 ROBO4 PML SEZ6L2 TNRC18 PRICKLE2 ZBTB41 IFFO1 COL3A1 ZNF496 SEMA3G SCARF1 SHC2 PPP4R4 RASA4 NHERF2 STYK1 SMTN NEIL3 ZYX MAP4 FBLN2 SLC27A1 ARHGEF10L TSPOAP1 ABLIM3 ZNF785 CROCC CFAP43 TSGA10 PRXL2B MEIS3 HOXC4 PDGFB LGR6 HOXA11 VIPR1 CDIP1 COXFA4L3 DOK3 SLC38A11 APLNR GPR176 CSTA LHFPL6 GPSM1 KIAA1614 MYBL1 LYL1 LRRC39 TCF21 COL5A2 ARHGEF1 TTYH3 MAP3K6 ACTR3C HLA-B COL5A3 PKNOX2 ELFN1 LRRC71 EML5 SLC39A4 CHST3 TP53INP2 TAGLN PLXNA3 BDNF DOT1L PXDN FAM133B RPS6KA2 SMAD3 SDC3 TEAD2 SEC61G TAMALIN PHLDB1 RHOBTB2 SOX18 RADIL KCTD15 MN1 CENPQ DEPDC1 SPATA6L CDC25B PIP5K1C MAST3 PEAK1 RNF180 PLEKHA1 LAMC3 MARK4 TBC1D24 SPON2 MYO15B ZCCHC24 ARHGEF40 SH2D3C CLDN5 ARHGEF17 MAPT RAI1 NOTCH3 ERP27 DAAM2 CNTNAP1

Column: 12864_2016_3384_MOESM2_ESM.xlsx-Supplementary_Data_File_1_csv-M4
Genes (524): BUB1B ADAMTS14 BRD3OS NRBP2 CEP15 ZBTB16 DNAJB9 FANCB VEGFA LENG8 CARD18 DLGAP5 TNRC18 CENPK MAP3K6 MAP4 MED25 NOTCH3 RASGRP2 PKNOX2 NID1 PALM NAV2 BCAR1 WFS1 LSM6 SBF1 GRIN3B CCDC126 SLIT3 CDC42EP1 MICU3 RHPN1 BAIAP3 EGFL7 SKI LMOD1 AVPR2 MYBBP1A CCDC138 TXNDC5 WDR86 CCNA2 GLB1L3 CENPU NT5DC2 SLC44A4 ZNF516 JAK3 SEC11C DMWD DYNLT3 ZNF695 TIPIN HTR1B CIC TBKBP1 NEK2 CFD ZMIZ2 CPZ DMPK ADGRA2 LGR6 IKZF2 SYNPO2 SPEG GMNN PIEZO1 SLC9A5 CENPE PRRC2A LACTB2 SLC26A1 PLIN4 SLC9A1 STAB1 PKD1 KNL1 RNPEPL1 MYADM SCARF2 CDK18 GATA6 CDCA2 DOK3 HIPK2 FHL3 SIGLEC1 ARHGEF1 SMTN PIP5K1C AGPAT2 C5orf34 PTPN23 CD37 MAP2K3 UAP1L1 SLC7A5 NUF2 SLC25A22 SYNGAP1 SEC61G CSTA CAMTA2 SRRM2 FOXO1 KLHL26 FOXP4 LTBP2 NCOR2 SERPING1 CDKN3 VWF C14orf180 NAT2 PLEC CCDC54 AGER DDX60 KIF14 RFC3 TBC1D16 MMP23B ZNF497 SLC16A8 MIDEAS ARHGDIA FOSL2 CHST3 AKAP7 COMMD8 BIRC5 ANPEP SEMA6B ATP2A3 FGD2 ELF5 ERP27 CDC25C RFX1 ZDHHC8 ZC3H3 ABCB4 NUDT12 CDC42EP2 WNT9A CEP55 P2RX1 E2F7 MTSS2 RAD51AP1 ORAI2 PML ADARB1 ARAP3 BRICD5 ZBTB41 MPND KIF18A PLXNB2 PFDN4 CDHR5 TEX9 NCAPG MAP3K10 MAP1A TMEM81 PRRT2 HSPG2 FAM20C TNS2 HLX INTS1 CD276 OSBPL7 DAB2IP FZD2 SLC43A1 PRKAA2 TMEM38B IL1RAPL2 NYNRIN MARK4 HJURP SHANK3 ADAMTSL5 LCN2 ADAM33 GPR17 PRMT2IP RCN3 TOX2 GDPD5 MOCS1 NUMBL RIMS3 C5orf63 MYO15B ABRACL ADGRD1 EIF4EBP1 PLEKHG2 ENO2 FGFRL1 ARHGEF6 ATP1B2 GRID2IP PMAIP1 PDGFB ZMIZ1 HS6ST2 BRCA2 NR2F1 DNA2 CENPQ KCNH2 RUSC2 COL16A1 MGRN1 SLC4A1 NOTCH1 CC2D2B SEC14L1 HIP1R MYO7B NFIC CREB3L1 PRR12 PDLIM7 PKDCC RARA ADAMTS19 PEAR1 FSCN1 SOD3 TIMP1 EBF4 BICRA PSTK KDM6B FASN CACNA1H MEGF8 NACAD CROCC CCDC15 MAPK15 ACTN1 PCNX3 KIF4A HOXC6 HELLS KCNQ4 MBD6 AEBP1 CHMP4C PTH1R PLVAP BCL9L HIVEP3 SHROOM2 AKAP3 MAP3K11 PBK TNFAIP2 PYROXD2 PHLDB1 MAPK8IP3 ABCB1 SCRIB PLXNA3 TICAM1 CNTNAP2 HEYL CRISPLD2 CAPN15 KIF15 DCHS1 TRIM46 KRT34 SPSB1 CENPA FBXL18 RTL1 BGN CCDC171 GNGT1 LMF2 MICAL2 PLXND1 OLFML2A ABR KCNAB3 GPC1 LRP3 SLC27A1 FBLN2 MRTFA ARHGAP4 SLC38A4 ADCY4 ECE1 ARHGEF17 SH3TC1 CENPH INMT MMP24 KIAA1614 TRIM8 MLXIP PODNL1 CASZ1 NXT2 NBEAL2 PTK6 ADAMTS15 OSBPL5 MXRA8 DSCC1 MCM10 CSPG4 PARPBP NUSAP1 LASP1 DMTN RAI1 MZT1 ESCO2 ADCY5 SOWAHB PGAM2 LDB3 PACS1 NPHP4 PXN CCDC34 HMMR ZFPM1 PLCG1 PRAM1 TXNRD3 B3GNT8 PRICKLE2 CASKIN2 PALD1 SDC3 VIPR1 TNXB CLDN5 LSM3 FADS3 PRRT3 TAGLN LMTK1 CDK1 DOCK6 SHC2 AHRR NEIL3 RBPMS2 CRLF1 TGFB1I1 IQCN CDIP1 ZSWIM2 PAK4 SLC17A9 NFAM1 GPSM1 TRIM47 MORN2 H6PD C7 KCND1 WBP2NL UBE2T HELZ2 MED16 PTK7 ZNF732 TYMP ACTG2 MICALL2 MEGF6 DGKQ ZDHHC23 RADX PLAGL1 AHDC1 SETBP1 ZNF257 ACTC1 CRTC1 DNAJC28 PATE4 GLIS2 TMC6 VASN FAM169A TOX TTLL10 ABCA2 FCGRT CKAP2L ITIH4 PODN CCDC150 EFEMP2 SLC49A3 ITGB2 TNS1 TNS4 GAS2L1 MFGE8 EXO1 NOL3 EMILIN1 THRA ZNF865 RNF44 HCFC1 LTBP4 SH2D3C HOOK1 NHERF2 APOO RTKN2 AXL TAS1R3 NLRC5 MMP2 TMEM201 ZNF107 NKD1 RIN3 TRIM58 ADCY3 ZYX SELENON LAMA5 ULK1 GLI4 INF2 NFIX POM121C VIPR2 GTF2IRD1 DYRK1B MAP1S RHBDF2 KIRREL1 NLRP1 ADAMTS2 TTK EXOC3L4 IL7 SETD1B LIMS2 R3HDM4 MROH1 NLGN1 GTF2A2 GPX3 FHOD1 SACK1D ADCY9 DOT1L RAB11FIP3 H2BC3 TSGA10 TPCN2 MTCL2 PRELP PER1 MYH7B FAM111B AJM1 PNPLA7 TSC22D4 CFAP43 HDAC7 NLGN3 MAST3 ATN1 HIF3A ABCA7 BRSK2 DPP7 GPR153 IL3RA REC8 TRAF1 FLNA OSBP2 HK3 ROBO4 TRPM1 HIP1 PDE4A DEPDC1 DES WASF2 LYL1 TSPAN18 CSF1 SIPA1 SMAD3 ABCA3 SPRY4 KANK2 IFITM2 TRPM4 RIPOR1 COL27A1 PLPPR2 MYBL1 ABCC3 FES LRRC32 SORBS3 PLTP TMCC2 ABLIM3

Column: 12864_2016_3384_MOESM2_ESM.xlsx-Supplementary_Data_File_1_csv-M5
Genes (95): NIPAL4 SIGIRR APBA3 PWWP2B CLDN9 ISLR STX1A DERL3 CD101 LYPD5 IGSF8 CHCHD10 MKNK2 PRAF2 PGC ERC2 IER5L CLMB ALPG SLC34A3 PABPC5 IL17REL LMNTD2 COL11A2 VSIR SERPINF2 ZC3H3 RSPO3 HEY2 CARMIL2 WDR86 ALDH3B2 CCDC33 SRCIN1 CLIC3 ASIC3 EFHD1 ADAT2 HAPLN1 SLC23A3 DCST2 TAS1R3 P2RY2 PHLDA3 TEKTIP1 IRF7 TM4SF1 TBC1D3H RBBP8NL ANKRD9 GGN NFE2 ATP8A1 HSPB1 CLEC18B SAP25 TEX22 UNC13D CLCN2 GDPD5 TMPRSS6 RASSF7 HEATR9 CLEC18C ATP2A1 SLC52A3 SOCS1 KIFC2 PKP3 HS3ST3B1 KIRREL3 MAMDC4 ADM5 CAMSAP3 STRA6 PAQR7 TRPM6 MROH6 RSPH6A EVPL TMEM184A DNASE1L2 MC1R NDOR1 RNF224 IFI30 GNB1L PRTFDC1 TUBB3 PKMYT1 IGF1 NEURL1 VWA2 DNAAF11 LSMEM2

Column: 12864_2016_3384_MOESM2_ESM.xlsx-Supplementary_Data_File_1_csv-M6
Genes (84): CRABP2 PADI1 TAC3 EGLN3 CLNK CD22 ESYT3 CXCL8 ANKRD1 SLC43A3 CAPG NUAK1 PTK2B LPAR2 FN1 CST6 SOX4 REPS2 TRIM64B TIMP3 NOTUM SERPINE2 PRG2 PIPOX JPT1 NTN4 TDRD6 AADACL3 IL1R2 ASCL2 PYCR1 CD9 NOG IL17RE SACK1E GALNT3 IL2RB DBNDD2 COL12A1 TCF7L2 ASPHD2 PKHD1 GPRC5A FHOD3 LAIR2 HUNK SAA1 ISM2 SERPINE1 PLAC8 PRUNE2 ASAP3 SFRP1 CHRM5 DIO2 OSGIN2 HCAR1 FHL5 PTGES SYT8 HLA-G FAM174B TRIM71 FAT2 KCNJ16 MISP SLC12A8 AHNAK2 TIAM2 MEDAG HAPLN3 CLDN19 B3GNT7 PLA2G7 ANKRD18A TNNI2 PCSK6 LTBP1 MMP12 LAMC2 DUOXA1 GKN1 PTGER3 GALNT6

Column: 12864_2016_3384_MOESM2_ESM.xlsx-Supplementary_Data_File_1_csv-M7
Genes (84): FMOD LURAP1L F13A1 NCKAP5 GADD45G FAM241A GPR137 GASK1B PGAP3 PRSS8 PAMR1 SCN11A MCRIP2 COL28A1 ENPP1 TP53I13 CTHRC1 CRIP1 MCTP1 PLSCR4 LPAR6 IL6ST CDC42BPG HTR1F GRTP1 LYVE1 ZDHHC12 CAV2 ZFYVE19 LURAP1 CUBN H3C13 MANEA PDE4D RGPD2 PKP3 LYPD6 PEAK1 EFS RHBDD3 COMTD1 CH25H PDE4B PNMT FKBP7 C1orf74 ID4 FAS MIEF2 ARMC5 CDH11 ARSA GUCY1A2 PTPRD WWC1 ALKBH7 EBPL NUDT16L1 DIPK2A ETV1 PCNX2 PCDH18 ALDH4A1 LUM EVA1B CD44 TRPA1 CARD16 TNFSF15 CD40 SAMD5 PWWP2B C10orf95 SLC33A2 HPGDS NR4A2 PLEKHH2 ADGRL4 RELL2 MEST CD58 ZEB2 CPED1 ARRDC4

Column: 12864_2016_3384_MOESM2_ESM.xlsx-Supplementary_Data_File_1_csv-M8
Genes (359): LMNTD2 ZGRF1 TNFRSF4 DYNLT3 PRSS8 GREP1 PIEZO1 GAS2L1 DPP7 LTBP3 SIPA1 LMF2 DNA2 FBXL18 SCRIB PRMT2IP FBXL15 GAA RNPEPL1 SERINC2 PLEKHH3 ZNF385A RIDA ZNF467 MAMDC4 NLGN1 TONSL SLC34A3 MBD6 DLGAP5 PRRC2A SLC16A8 ITGB4 ABHD17A KNL1 IQCN TEDC1 PRR12 KRT34 CXCR5 HIP1R CIC GRIN3B CAPN15 PKD1 GPR137C PBK ZMIZ2 TMPRSS6 PIDD1 ZNF414 SLC67A1 ARHGDIA SRCIN1 BUB1B STRA6 DRD4 MEGF8 TRIM36 DMWD CENPE BAIAP3 IRF7 PXN MDK TMEM132A TINCR ATP2A1 SCT SLC38A4 MAP3K10 AHDC1 PLXNB2 LSM6 SCARF2 SH3TC1 SLC52A3 KCND1 RNF44 GPSM1 FLT4 RHBDF2 C5orf34 MTCL2 PARP10 ZC3H3 GLI4 ZDHHC2 KDM6B SLC7A5 SPIRE2 COMMD8 PKMYT1 SLC25A29 NDOR1 SLC33A2 DDX60 ERP27 KIF18A CROCC H6PD CEP55 RIN1 MED16 MPND DYRK1B ZNF497 KIF15 INF2 MRGPRX3 KCNC4 TSC22D4 PCNX3 SLC25A39 MAP1S YJEFN3 FHOD1 NUMBL PARPBP IL12RB1 BSN ENGASE RBIS ZNF496 MFSD12 PLIN4 PGAM2 EXOC3L4 CENPK GSKIP MED25 TJP3 CAMTA2 INTS1 PAK4 ULK1 BET1L SLC9A1 PTPRCAP BRCA2 GLIS2 SLC25A22 SHROOM1 DOT1L CSTA BCAR1 ADAM32 EGFL7 PDGFB GRID2IP FASN MGRN1 ZNF99 AGER CARNS1 SEMA6C CCDC54 KLHL26 ALDH3B2 UNC13D APOO COX7B PLXNA3 TMC6 GPR78 BTBD8 CENPQ BICRA PSAT1 SLC25A34 KIF26A PHOSPHO2 LMTK1 SBF1 CENPU RFX1 LY96 TEX9 LIME1 ADGRG1 GDPD5 ENPP4 REX1BD DLX3 LGR6 PTPN23 ZNF865 SLC2A4RG MAPK8IP3 ZFPM1 ITPRID1 KRT80 APC2 MAP3K11 AVPR2 CAMSAP3 AP1S2 CEP15 MZT1 CCDC126 TMEM184A ARSA TMEM161A TMEM201 NLGN3 PWWP2B TNK2 TTK SLC25A35 GPR137 NHSL3 CDK1 DGKQ ARVCF BRAT1 SIGIRR CCDC171 NUDT12 CDKN3 PYROXD2 WDR86 LRRC34 KLHL17 ADCK5 LRRC39 FES RAB11FIP3 MKNK2 WNT9A NOL3 BCL9L SLC23A3 PLCD1 CP GPC1 RLIG1 SEC61G ADAMTSL4 TRIM58 ATN1 LENG8 APBA3 TICAM1 DNASE1L2 ESCO2 DACT2 DEPDC1 MYH7B CCNA2 MIDN ARHGEF1 MAP2K3 PFDN4 AGPAT2 NPDC1 PIN4 DOK3 HMMR MYO15B ZNF358 RTEL1 LAMA5 GTF2A2 CDR2L CCDC138 BCAM PML ANKRD9 CDHR5 AJM1 PNKP MC1R ALDH16A1 HLX BGN MAP3K6 TANK KIF14 BRICD5 FOXP4 HSPB1 LSM3 ZNF107 HDAC7 TNRC18 EME2 NBEAL2 PIP5K1C PKP3 WFS1 ABCA7 RAD51AP1 TMEM126B DMPK SLC68A1 B3GNT8 CCDC85C HGH1 SLC49A3 ITGA2B HCFC1 MROH1 GRAMD1A PODNL1 MAPK15 JUND RFC3 TEKTIP1 ADAT3 CPZ ABRACL CMC4 GCAT ZDHHC8 SAP25 WDR97 NUSAP1 RCOR2 CDC42EP1 FLYWCH1 NSA2 SLC4A3 PCGF2 ZNF764 PRKAG2 PRR5 TREX2 RIN3 ARAP3 NRG4 LRP3 MXRA8 KIFC2 ALOXE3 SETD1B LACTB2 PLEC TAS1R3 LRFN4 SLC27A1 GPR37L1 NLRC5 R3HDM4 FAM169A PTK6 LRRC70 D2HGDH IGFALS FANCB ZBTB41 MCRIP1 CDC42BPG LIMS2 LRRC71 SORBS3 MORN2 H2BC3 SOD3 SLC43A1

Column: 12864_2016_3384_MOESM2_ESM.xlsx-Supplementary_Data_File_1_csv-M9
Genes (73): KCNJ15 AQP9 TDRD6 H4C1 KIAA0319 ZNF688 MX2 TGFA TNFSF8 F3 FPR1 FPR2 CPED1 MNDA CD9 S100A12 HAND2 GLIPR1 VNN1 CELF2 HP SCAND1 FGF10 NPB KDM6A CA1 GLT1D1 TMEM71 CYTIP SIGLEC5 ZNF836 SLC4A7 FCN1 MMP8 PLA2G4A IL6ST CCR2 CXCR6 ASMTL CLEC5A SERPINA1 FGL2 HBD S100A8 CHRM5 CXCR2 GPR34 ARHGAP15 BMI1 ITM2B HCAR3 JAML FCGR3B SELL IGDCC3 HCAR2 RGS18 SRPX C1orf162 LRRK2 PLA2G7 ANGPTL1 MMP19 RNASE6 AMZ1 HCST TGFB2 ACSL1 CHST15 TLR2 MGAM SYTL5 AHSP

Column: 12864_2016_3384_MOESM2_ESM.xlsx-Supplementary_Data_File_1_csv-M10
Genes (89): F3 LGALS16 EMP3 RMI2 MTHFS PSG1 ABI3BP CD320 PCDH11Y LUM SOX15 ACSL4 GDF6 KDM5D TGFB2 FGFRL1 CDCA5 TIMP1 ATP5F1E FLNB SDHAF4 ANK1 SMAD3 CFL2 MX2 ZNF334 TUBB2A NEDD9 C1orf74 GXYLT2 ECM1 CA1 TMEM131L CPED1 MYBPH SERP2 ASB2 RNF103-CHMP3 CTHRC1 HLA-DMA ZFY SOX6 CD44 EIF1AY THBS2 GOT1 COX17 CAV1 WARS1 FZD2 CAV2 HP PMAIP1 USP9Y RASSF2 MICAL2 BEX2 RPS4Y1 UTY H4C1 OIP5 ITGAL PLEKHH2 ADORA1 RADX PPP1R3F GPR176 CHMP4C DDX3Y HAND2 MYO1G CALHM4 CX3CL1 MXRA5 NPB TGFBI MYH14 DCN MLC1 CA12 H4C2 OTUB2 TSHZ3 SIGLEC5 MPEG1 SORBS2 KDM6A KANK2 ARHGEF6

Column: 12864_2016_3384_MOESM2_ESM.xlsx-Supplementary_Data_File_1_csv-M11
Genes (91): CCDC24 TRAPPC14 NAPSA DACT2 MSR1 TMEM53 MIEF2 TRIM40 ARSA EPHB6 CRYAB CD320 DEPP1 CCDC144A CA12 IFIT3 SAMD9L DLX4 EVA1B ADIRF SLC33A2 LMNTD2 KIFC2 SLC2A4RG DYNLT4 DUSP4 FRZB DIPK2A PRR5 CXCL14 STX1B DCN LUM ZDHHC12 ALDH4A1 PNMT CTU1 KCNK5 SOD1 CD80 EBPL HSD17B1 PIP5KL1 CDH11 ZBTB32 COMTD1 TMEM191B RELL2 FAM241A UBALD2 MAD2L2 TRPV6 MC1R TRIM25 CECR2 LPAR6 PKP3 CACFD1 C10orf95 OAS2 ARTN SPIRE2 SLFN11 MFSD12 H1-6 NOXO1 SLC45A4 MX2 EFS CRACD CITED4 ALDH3B2 IFI44L FLT1 HSD11B2 PGAP3 GPR137 CFAP100 NUDT8 TMEM45A DHCR24 SLC68A1 CMPK2 TP53I13 SDSL RHBDD3 ALX4 STMN3 CTHRC1 PGF NOX5

Column: 12864_2016_3384_MOESM2_ESM.xlsx-Supplementary_Data_File_1_csv-M12
Genes (65): ZNF175 CORO2A HSF5 CPT1C PDZD7 RDH13 SPAG4 ARHGEF4 BTG2 INHBA CRH TMEM74B SLC44A3 MGAT3 HK2 RNF223 SYNPO2L GP6 MTSS2 PKD1L2 ANKRD37 IER3 PAPPA2 HILPDA NRIP1 ACER2 INHA GAPDH LEP INSIG1 CCDC183 NPNT LIMCH1 MTMR4 BHLHE40 SERPINB9 JPH1 MID1 C8orf58 RASEF SIGLEC6 CDC42EP5 TRIM14 ARHGAP45 SFXN3 BCL6 KRT19 NDRG1 SH3PXD2A SLC24A2 VDR RASSF8 DYNC2I1 PIK3AP1 SYDE1 NECTIN4 PLIN2 MAP3K19 ZNF860 TNNT1 SH3BP5 FAM120AOS CCSAP CDO1 GRHL3

Column: 12864_2016_3384_MOESM2_ESM.xlsx-Supplementary_Data_File_1_csv-M13
Genes (352): WASHC3 TNFRSF4 LMF2 ZNF112 MANEA GPR37L1 TANK INTS1 KANK3 ZNF880 ZNF732 CCL5 ZNF845 GSKIP ZNF658 MANEAL TAC4 PGAP3 EXD3 CDC42BPG ADAT3 TLR8 TEDC1 ULK1 MTCL2 RLIG1 LYSET FAM169A SLC2A4RG PSPH CRACR2B SEC61G HPGDS MNDA GIN1 IL12RB1 EME2 ORAI2 MCRIP1 FBXL8 HYLS1 TPGS1 SPIRE2 CELSR3 SLC52A2 KRT10 MAP3K11 BCLAF3 CD58 MRGPRX3 ZNF747 CCDC73 PNKP SLC4A3 FLT4 TONSL EGFL7 NDOR1 FAM241A EEIG2 PIN4 SCRIB SCAND1 SPTB ZMAT1 KGD4 CENPQ PWWP2B PPM1F TNK2 FGF7 ZGRF1 ALDH16A1 ZNF358 EBAG9 ZNF567 TMEM182 RSRC1 CLEC12A FBXL15 ADAMTSL4 ZNF221 ZNF765 ZNF865 LRRC70 MZT2A PAX6 PTRH1 STRA6 UXT TMEM161A REX1BD HACD2 NUSAP1 PCNX3 GLIPR1 PLEKHG4 RPL26L1 NOTCH4 SAMSN1 JUND MC1R ZNF761 LIME1 ABHD17A D2HGDH ZDHHC12 NSA2 CACFD1 HLX MIDN MFSD12 ATP5PF FLYWCH1 RPL23 EXOC3L1 ZNF441 PIGA OR8B2 ARHGAP15 SUMO4 TECPR1 ALDH4A1 GPR137 ZNF595 STMN3 ASPSCR1 ENPP5 PTPRCAP RBM7 BCAR1 KIF7 CMC4 CLIC2 RNF175 ZNF233 MED31 COMTD1 RPL39 ZNF688 DYNLT4 CROCC FBXL18 P2RY13 PDZRN4 ANAPC10 BTBD8 LTBP3 IGFALS WDR97 BET1L NXT2 PLBD1 MED16 TXNL1 DDT HSD17B1 RAB6D ACER3 ZNF837 LRFN4 CARD10 PABPN1 ATP5F1D P2RY14 ZNF525 SLC33A2 CCDC85C PCGF2 BBIP1 LRRC34 C18orf21 DOCK10 SBF1 NUP35 GPR160 TNFSF13B SLC16A8 SHROOM1 GH1 ADCK5 ANTKMT TMEM219 ARHGEF1 ZNF284 SVBP PLEKHH3 TMEM154 NRG4 SNAPC5 COX7B ZNF836 TMEM126B TP53I13 SPIB TNFSF8 TMEM132A KIF18B B3GNT8 PCSK1 ZNF497 ATP5MF DYNLT3 FPGT MDK EVA1B EMB ZBTB25 BRAT1 ITGB3BP NOXO1 GAS2L1 TIFA MPND SMIM17 CDIN1 JOSD2 GPR22 OMA1 NPDC1 TSC22D4 NPAT CKS2 TOR4A SLC25A22 GPR18 ADORA2B RPS27L CAPN15 NDUFAF2 APC2 METTL21C DACT2 MAP1S CYB561D1 SLC28A2 CCDC142 RBIS MYH9 RGPD2 ZFYVE19 GPR34 CCDC126 TMEM126A ZDHHC2 RPS27 NUDT16L1 ADCY4 H3C13 PALM2AKAP2 EPHB4 SCARF1 COX7C PARP10 ZNF99 PLCH1 BCAM CEP15 ARSA ADAM32 DGKQ GTF2A2 NLGN1 ZNF764 ITGA2B FBLIM1 SNX10 LY96 NAA11 ROMO1 NOL3 MAP1LC3A SLC25A39 FAM47E AGER SEMA3E BCDIN3D CALHM6 ZNF816 PAK4 PIDD1 ZNF808 ARMC5 RPS15A ETV1 ZDHHC13 PLXNB2 TLR5 C10orf95 P2RY12 LSM3 ALKBH7 FAM133B PEAK3 CCDC85B CD82 SPATA9 MAP3K10 SPATA7 TFPI ALG11 PALD1 ZNF496 ZNF415 FAM20C RHBDD3 TNRC18 PFDN4 TAS2R13 ZNF571 SEMA6C HIP1R ZNF404 LRRC39 CARNS1 ELP4 PRSS8 CCDC7 TSR3 ARAP3 GRAMD1A FHOD1 APOO FASN DYNLL1 CCDC106 EPCIP RTEL1 PKN1 OR8B3 ZNHIT2 COMMD10 ID3 BORA GADD45G DUXA SCARF2 ZNF91 EBPL NUDT3 RIDA OSBPL6 GAA TMEM160 PGLS LACTB2 MCEE HDAC7 SLC18A2 HGH1 RAMP2 MROH1
